Paper: PMC12686523
Gene lists read by software from the paper's tables and supplementary files (Rummagene). Names were converted to human gene symbols, whatever the organism studied; row order is not kept.

Column: 41421_2025_842_MOESM6_ESM.xlsx-Table_S5-Supplementary_Table_S5_-_Target_genes_of_FOXG1_in_GBM
Genes (83): ABCA12 ABTB2 AHNAK2 AKAP6 AQP3 ARID5A BEST1 BLVRB C1orf198 C1orf226 CDH13 CHRNA9 CNIH3 COL4A1 CRIM1 CXADR DDR1 DEPP1 DKK3 DMRTA1 DNMBP EFNA1 EGR2 ENC1 FGF1 FGFR2 FOSL2 GDF15 GM2A GPC1 GPNMB GPR37 GRIK2 H2BC5 HAP1 HID1 HIVEP3 KALRN KANK3 KCNB1 KCNE4 KLF4 KRT80 LAMB2 LRATD2 LRP10 LYST MAN2B2 MAP6 MAPK10 MATN2 MBD5 MCHR1 MICAL2 NEK10 NOS1AP NPTXR NR4A3 NRP2 NUAK2 ORAI3 OSBP2 P4HTM PLA2G4C PLCD3 PROX1 RBM47 RGMA RGS16 RHOB RIN1 RND3 RNF19A RPH3A RPS6KA2 SERPINE1 SERPINE2 SHROOM2 SLC22A4 SLC9A7 SNPH STX3 TMT1B

Column: 41421_2025_842_MOESM7_ESM.xlsx-Table_S6-Supplementary_Table_S6_-_DEGs_in_ecNR2E1_patient
Genes (1135): AASS ABCB11 ABCB7 ABCC1 ABHD2 ABL2 ABTB2 ACAD11 ACSS1 ACSS3 ACTB ACTN2 ACTN4 ACYP2 ADAM12 ADAMTS3 ADAT2 ADGRB3 ADGRL2 ADGRL3 ADGRV1 ADK AEBP1 AEBP2 AFDN AFG1L AGAP1 AGBL4 AHCYL1 AK3 AKAP6 AKNAD1 AKT3 ALCAM ALDOA ALG13 AMMECR1 AMOTL1 ANKHD1 ANKRD10 ANKRD18B ANKRD26 ANKRD36 ANKRD36B ANKRD36C ANKS1B ANKUB1 ANLN ANO5 ANTXR2 ANXA2 AOPEP AP3S2 APBA1 APBB2 APOLD1 APP ARAP2 ARFGEF3 ARHGAP21 ARHGAP24 ARHGAP26 ARHGEF18 ARHGEF3 ARL17B ARMCX5-GPRASP2 ARMH3 ARMH4 ASAP1 ASB3 ASIC2 ASPM ASPN ASTN1 ASTN2 ASXL3 ATF7 ATF7IP ATP10D ATP11A ATP1B2 ATP2B2 ATP5MC2 ATP8A1 ATRX ATXN1 B2M B3GAT1 BABAM2 BARD1 BBS9 BCAS3 BCAT1 BCL2L1 BCL2L14 BCL7C BCLAF3 BEND3 BEST3 BEX3 BHLHE40 BICC1 BICRAL BMERB1 BMP7 BRCC3 BRINP3 BRIP1 BRWD3 BTAF1 C21orf58 C2orf92 CA8 CACNA1A CACNA1C CACNA2D1 CACNB2 CACNG7 CACNG8 CADM1 CALCRL CALM2 CAMK4 CAND1 CARMIL1 CASK CASTOR2 CATSPERT CAV3 CC2D2B CCDC102B CCDC14 CCDC144A CCDC15 CCDC171 CCDC178 CCDC28A CCDC7 CCDC91 CCNH CCSER1 CD24 CDH2 CDH20 CDK19 CDK6 CDKL5 CDKN2A CEMIP2 CENPE CENPK CENPP CENPU CEP128 CEP295 CEP57 CEP83 CEP85L CERS4 CERT1 CFAP161 CHD1L CHD2 CHEK1 CHI3L1 CHIC1 CHM CHN2 CHPT1 CHRDL2 CHRM3 CHSY3 CIBAR1 CKLF CLCN5 CLEC2D CLIP2 CLMN CLU CLVS1 CNKSR2 CNOT9 CNPY2 CNTLN CNTN1 CNTNAP2 CNTNAP3B CNTNAP5 COL11A1 COL19A1 COL23A1 COL24A1 COL27A1 COL4A5 COL5A1 COL8A1 COP1 CPED1 CPLANE1 CPSF6 CRACDL CRHR1 CRISPLD1 CRLF3 CRPPA CRYAB CRYZL1 CSMD3 CSNK1E CSNK1G1 CSRNP3 CST3 CSTF3 CTNNA2 CTNND1 CTTNBP2 CUEDC1 CYREN DCAF1 DCAKD DCC DCDC1 DDHD1 DDX39B DENND11 DENND2A DGKI DGLUCY DIAPH2 DIAPH3 DIPK1A DIPK2A DISC1 DISP1 DISP3 DKK3 DLG2 DMWD DNAAF4 DNAJC1 DNAJC9 DNM1 DNM1L DNMT1 DOCK10 DOCK11 DOP1A DOP1B DPP10 DPP6 DPY19L2 DPY19L3 DPYD DPYSL3 DST DSTYK DTL DTX1 DYNC2H1 ECPAS EDA EEF1A1 EEF1G EFCAB13 EFL1 EFNA5 EIF4A2 EIPR1 ELAVL1 ELL2 ELMOD1 ELN ELP1 ELP4 EML5 EMP1 EMSY ENOSF1 ENTR1 ENTREP1 EPAS1 EPB41 EPHA4 EPN2 EPS8 ERBIN ERC2 ERICH3 ERRFI1 ESRRG ETS1 ETV6 EXOC6 EXTL3 EYA2 EZH2 FAAH2 FAM107A FAM111B FAM222B FANCA FANCC FANCI FANCL FAR1 FAT3 FBH1 FBLN7 FBXL13 FBXL7 FBXO32 FCHSD2 FGD4 FGF12 FGF13 FGF14 FIP1L1 FLRT2 FMN2 FMNL2 FMR1 FNBP1L FNDC3A FNIP1 FOXG1 FOXO1 FOXO3 FREM2 FRMD4A FRMD5 FUT8 FUT9 FXYD6 FYN GABBR1 GABRA4 GABRB1 GABRB3 GAD1 GALNT10 GALNT13 GALNT14 GALNT17 GALR1 GAP43 GAPDH GAS7 GASK1A GCA GDPD1 GFAP GIPC1 GLCCI1 GNB1 GNG2 GNG7 GPC6 GPHN GPR137C GPR75-ASB3 GPSM2 GRAMD2B GREB1L GRIA1 GRIP2 GRK3 GRM5 GRM8 GSE1 GTF2F2 GTF2IRD1 GUCY1A2 GVQW3 HBB HDAC4 HDAC9 HDGFL3 HECA HELLS HEXD HFM1 HIF1A HIKESHI HLA-A HLA-B HMGN5 HNF4G HNRNPA1 HNRNPC HNRNPK HNRNPU HNRNPUL2 HOPX HPRT1 HS3ST3A1 HSD17B12 HUWE1 ID2 IDH2 IFI16 IFT80 IFT88 IGF2BP2 IGF2BP3 IGF2R IGFBP2 IGFBP5 IGFBP7 IL1RAP IL1RAPL1 ILRUN IMMP2L INKA2 INSYN2B INTS11 INTS6L INTU IP6K1 ITGA8 ITGAV ITGB3BP ITPKB ITPRID2 JAK1 JAKMIP2 JARID2 JPT1 KANSL1 KANTR KBTBD12 KCMF1 KCNC2 KCND3 KCNH7 KCNIP1 KCNJ3 KCNMB2 KCNN2 KCNT1 KCP KCTD13 KCTD7 KCTD8 KDM3A KDM4C KDM6A KHDC4 KHDRBS3 KIAA1217 KIF13A KIF20B KIF21A KIF4A KIRREL1 KIRREL3 KLC1 KLF12 KLF7 KMT2A KNL1 KNTC1 KYAT1 KYAT3 L3MBTL4 LAMA2 LAMA3 LAMA4 LARGE1 LATS1 LDB2 LDLRAD3 LEF1 LHFPL2 LHFPL3 LHFPL6 LHX1 LIMA1 LINC02798 LINGO1 LINGO2 LMO1 LMO2 LMO3 LNPK LONRF2 LRCH1 LRMDA LRP1B LRRC37A3 LRRC4C LRRC7 LRRC8D LRRK2 LRRN1 LRRTM3 LRRTM4 LUC7L2 LUZP2 LYST MACF1 MACO1 MACROD2 MAML2 MAML3 MAP2 MAP3K14 MAP3K20 MAPK10 MAPK4 MAPK8 MAPT MARCHF1 MARCKS MARF1 MAST4 MATN2 MBNL3 MCF2L2 MCM6 MCUB MDGA2 MDM4 MECOM MED14 MEGF10 MEGF11 METRN MGAT4C MGST1 MIA2 MICAL2 MID1 MIGA1 MINDY2 MINDY3 MIS18BP1 MLLT10 MLLT3 MMP16 MMS22L MOB3B MORC4 MOSMO MOXD1 MPHOSPH8 MPPED2 MRC2 MRE11 MRNIP MRPS28 MRTFA MRTFB MSH5 MSI2 MSRA MT-ATP6 MT-ATP8 MT-CO1 MT-CO2 MT-CO3 MT-CYB MT-ND1 MT-ND2 MT-ND3 MT-ND4 MT-ND4L MT-ND5 MT2A MTAP MTCP1 MTG1 MTMR1 MTREX MTSS1 MTSS2 MYBPC1 MYO10 MYO16 MYO1E NAIP NALCN NALF1 NAP1L4 NAPEPLD NAV1 NAV3 NBDY NBPF19 NBPF26 NCAM1 NCAPD3 NCAPG2 NECTIN3 NEDD4L NEDD9 NEGR1 NES NETO1 NEXMIF NFASC NFAT5 NFE2L2 NFIA NFIB NFIX NHSL1 NIBAN1 NINL NIPSNAP2 NKAIN3 NKTR NLGN1 NMT1 NOL4 NONO NOTCH2NLC NOVA1 NPAS2 NPAS3 NPHP3 NPL NPSR1 NPTX2 NR2E1 NR6A1 NRCAM NRG1 NRG3 NRP2 NRXN1 NRXN3 NSD2 NSD3 NSF NTM NTN1 NTRK2 NTRK3 NUP210 NUP42 NXPH1 ODR4 OGA OGT OLIG1 OOEP OPHN1 OSBP2 OSBPL1A OSTM1 P2RX7 P3H2 PACRG PAK5 PARD3 PARP8 PATJ PAWR PAX6 PCBP3 PCDH11X PCDH15 PCDH7 PCDH9 PCDHGA10 PCNX1 PCNX2 PCNX4 PCSK2 PDCD4 PDE10A PDE1A PDE1C PDE3B PDE4B PDE4D PDE4DIP PDGFC PDGFD PDGFRA PDK4 PDZD2 PDZRN3 PELI2 PEX3 PEX5L PHACTR1 PHACTR2 PHACTR3 PHKA2 PHLPP1 PI4K2B PIK3C2G PIK3R3 PIP5K1A PITPNM2 PIWIL4 PKHD1 PLAAT3 PLAGL1 PLCB1 PLCB4 PLCE1 PLCG2 PLD5 PLEKHA5 PLEKHA6 PLEKHA7 PLEKHH2 PLPPR4 PLXDC2 PLXNA2 PLXNA4 PMP2 POLA1 POLD3 POLE POLR2J3 POM121C POSTN POT1 POU3F2 POU3F4 POU6F2 PPFIBP1 PPP1R9A PPP2CA PPP2CB PPP2R2B PPP3R1 PPP6R3 PRAG1 PRDM1 PRDM16 PRELID2 PREX2 PRH1 PRICKLE1 PRICKLE2 PRKCA PRKCE PRKDC PRKN PRMT2 PRORP PRRT2 PRRX1 PRTFDC1 PRUNE2 PRXL2A PSD2 PSIP1 PSMA1 PTCHD1 PTCHD4 PTEN PTPN12 PTPN13 PTPN9 PTPRD PTPRM PTPRO PTPRZ1 PUDP PWWP3A PXDN QSER1 RAB10 RAB11FIP3 RABGEF1 RACK1 RAD18 RALGAPA2 RALYL RAMP1 RANBP17 RAPGEF6 RASA4 RASGEF1B RBAK-RBAKDN RBBP5 RBBP7 RBFA RBFOX3 RBL1 RBM20 RBM27 RBM39 RBM4 RBMS3 RBMX RCC1L RDX REEP1 RELCH REPS1 REPS2 RESF1 RETREG1 RETREG3 RFFL RFLNA RFX3 RFX4 RGS20 RGS22 RGS3 RGS7 RIF1 RIMS1 RIMS2 RIPOR2 RIT2 RNF144A RNF19A RNF220 RNF4 RO60 ROBO1 RORB RPL13A RPL17 RPL3 RPL36A RPLP0 RPS16 RPS21 RPS6KA2 RPS6KA5 RRM1 RRM2 RSPH3 RUBCNL RUFY3 RUNX1 RUNX1T1 RYR1 S100A6 S100B SACS SALL3 SAMD4A SAMTOR SANBR SARNP SATL1 SCD5 SCLT1 SCLY SCMH1 SCML1 SCML2 SCN1A SCN8A SDK1 SEC14L1 SEC61G SELENOF SELENOI SELENOO SELENOW SEM1 SEMA3A SEMA5A SEMA5B SEMA6A SEPTIN10 SEPTIN11 SEPTIN2 SEPTIN7 SEPTIN9 SERINC5 SEZ6L SFMBT1 SGCD SGCE SGCZ SGIP1 SGK3 SGO2 SH3BGRL SH3D19 SH3GL2 SH3PXD2B SHC3 SHISA9 SHLD1 SHLD2 SHOC1 SHROOM4 SIK2 SIK3 SIL1 SIMC1 SLC13A3 SLC16A2 SLC1A2 SLC20A2 SLC22A15 SLC24A3 SLC25A36 SLC25A37 SLC25A40 SLC26A3 SLC27A1 SLC35F1 SLC36A4 SLC44A1 SLC44A5 SLC49A4 SLC60A2 SLC6A1 SLC6A11 SLC7A11 SLC9A7 SLCO5A1 SLF1 SLF2 SLIT1 SMAD4 SMARCA1 SMARCE1 SMC1B SMC3 SMC4 SMCHD1 SMG6 SMIM7 SMOC1 SNTB1 SNX19 SOD2 SON SORBS2 SORCS1 SORCS2 SORCS3 SORL1 SOX13 SOX5 SOX6 SPARC SPARCL1 SPART SPATA13 SPATA6 SPDYE2 SPDYE3 SPECC1L SPRED2 SRGAP1 SRGAP2B SRP19 SRPX SRRM4 SRSF1 SRSF7 SSBP2 ST6GAL1 ST6GALNAC5 ST7 ST8SIA1 STAC STAG2 STAG3 STAT3 STIM2 STK32A STMP1 STRADA STS STX16 STX8 STXBP5L SUB1 SULF1 SULF2 SYCP2 SYNE1 SYNE2 SYNPR SYT1 SYT11 SYT17 SYTL4 TAF1D TAFA1 TAFA2 TAFA5 TANC1 TANC2 TASOR TASOR2 TBC1D1 TBC1D15 TBC1D19 TBL1X TC2N TCAF2 TEAD1 TENM2 TENM3 TENT2 TENT4A TENT4B TENT5A THOC2 THRB THSD7A TIA1 TIAM1 TIMM23B TLE1 TLE5 TLN2 TMBIM4 TMEFF1 TMEFF2 TMEM108 TMEM117 TMEM131L TMEM132B TMEM132C TMEM135 TMEM14B TMEM163 TMEM178A TMEM91 TMLHE TMSB10 TMTC2 TMX2 TNFRSF10B TNFRSF21 TNR TNS3 TOGARAM1 TPM1 TPST1 TRAK1 TRIB2 TRIM13 TRIO TRMT11 TRMT9B TRPM3 TRRAP TSC22D1 TSHR TSHZ2 TSHZ3 TSPAN12 TSPAN14 TSPAN7 TTLL3 TTLL7 TUBGCP3 TULP4 TUT4 TUT7 TVP23C UBE2H UBE2V1 UBE2W UGGT2 UHRF1 UPF3B USP25 USP39 USP9X USP9Y UST UTY VCAN VIRMA VMP1 VPS13A VPS26C VPS35L VRK2 WASHC1 WASHC3 WASHC4 WASHC5 WBP2NL WDR17 WDR49 WIPF1 WIPF2 WLS WSB1 WWC3 WWOX WWTR1 XKR4 YWHAE ZBTB16 ZBTB20 ZC3H11A ZC3H12C ZC4H2 ZDHHC14 ZFAND3 ZFHX4 ZFP91 ZHX1 ZHX3 ZMAT1 ZNF10 ZNF385D ZNF423 ZNF506 ZNF516 ZNF536 ZNF551 ZNF559 ZNF559-ZNF177 ZNF587B ZNF605 ZNF609 ZNF626 ZNF652 ZNF654 ZNF655 ZNF700 ZNF708 ZNF711 ZNF713 ZNF718 ZNF730 ZNF804A ZNF804B ZNF875 ZNRF3 ZZZ3

Column: 41421_2025_842_MOESM8_ESM.xlsx-Table_S7-Supplementary_Table_S7_-_Network_of_DEGs_regulated_by_NR2E1_in_ecNR2E1_patient
Genes (5): DNMT1 FOXO3 NFIX NR2E1 PAX6

Column: 41421_2025_842_MOESM8_ESM.xlsx-Table_S7-Unnamed_1
Genes (462): AASS ABCB7 ABTB2 ACSS1 ADAT2 ADGRL2 AFDN AHCYL1 AK3 AKNAD1 ALG13 AMMECR1 ANKRD26 ANKS1B ANLN ANTXR2 AOPEP AP3S2 APBA1 ARAP2 ARFGEF3 ARHGAP21 ARHGAP26 ARHGEF18 ARMCX5-GPRASP2 ARMH3 ARMH4 ASXL3 ATF7 ATF7IP ATP11A ATP2B2 ATP5MC2 ATP8A1 B3GAT1 BCLAF3 BEND3 BEX3 BICC1 BICRAL BMERB1 BMP7 BRCC3 BRINP3 BTAF1 C21orf58 CACNA2D1 CADM1 CAMK4 CAND1 CARMIL1 CASK CASTOR2 CCDC14 CCDC178 CCDC28A CD24 CDKL5 CDKN2A CENPU CEP128 CEP57 CEP83 CFAP161 CHEK1 CHPT1 CHRDL2 CKLF CLMN CLVS1 CNPY2 COP1 CPLANE1 CPSF6 CRPPA CSNK1G1 CST3 CTNNA2 CYREN DENND11 DGLUCY DIAPH2 DIPK1A DIPK2A DISP1 DISP3 DKK3 DLG2 DMWD DNMT1 DOCK11 DOP1B DPY19L3 DPYD DTX1 ECPAS EDA EEF1A1 EEF1G EFCAB13 EFNA5 EIF4A2 EIPR1 ELN EML5 ENOSF1 EPB41 EPS8 ERBIN ERICH3 EXOC6 EYA2 EZH2 FAAH2 FAM107A FAM111B FANCA FANCC FANCI FAR1 FAT3 FCHSD2 FGD4 FIP1L1 FMR1 FNBP1L FNIP1 FOXG1 FOXO1 FOXO3 FRMD4A FUT8 FUT9 GABRA4 GALNT14 GASK1A GCA GLCCI1 GPC6 GPR137C GPSM2 GRK3 GSE1 GUCY1A2 HDAC4 HDAC9 HDGFL3 HECA HELLS HIKESHI HNRNPA1 HNRNPK HNRNPU ID2 IDH2 IGF2R IGFBP5 IMMP2L INTS6L INTU ITGB3BP ITPRID2 JAK1 JAKMIP2 JARID2 KANTR KBTBD12 KCNJ3 KCNMB2 KCNN2 KCNT1 KCP KCTD13 KCTD8 KDM3A KDM4C KDM6A KIF21A KIRREL3 KLC1 KMT2A KYAT1 L3MBTL4 LAMA3 LARGE1 LHX1 LMO3 LNPK LRMDA LRRC8D LUC7L2 MACO1 MAML3 MAP3K20 MAPK4 MAPK8 MAST4 MCM6 MCUB MECOM METRN MICAL2 MIS18BP1 MLLT10 MLLT3 MMS22L MOSMO MOXD1 MPPED2 MRPS28 MRTFA MRTFB MSH5 MTG1 MTMR1 MTSS2 MYBPC1 MYO1E NAP1L4 NAPEPLD NAV3 NBPF26 NCAM1 NCAPD3 NECTIN3 NEDD4L NEXMIF NFIA NFIB NFIX NINL NIPSNAP2 NKAIN3 NKTR NOL4 NONO NOTCH2NLC NPAS3 NPL NPTX2 NR2E1 NRG3 NRXN1 NSD2 NSD3 NTRK2 NUP210 NUP42 ODR4 OGA OGT OSBPL1A OSTM1 PACRG PAK5 PARD3 PARP8 PATJ PAWR PAX6 PCBP3 PCNX1 PCNX2 PDE3B PDGFRA PDK4 PELI2 PEX3 PEX5L PHACTR1 PHACTR2 PHACTR3 PHKA2 PI4K2B PIK3R3 PIWIL4 PLAAT3 PLAGL1 PLCB1 PLCB4 PLCE1 PLCG2 PLD5 PLEKHA7 PLPPR4 PLXNA2 POLA1 POLD3 POLE POU3F2 POU3F4 POU6F2 PPP1R9A PPP2CA PPP6R3 PRAG1 PRDM1 PRDM16 PRELID2 PRKDC PRRT2 PRTFDC1 PSD2 PSIP1 PSMA1 PTCHD1 PTEN PTPRD PTPRM PWWP3A QSER1 RABGEF1 RALGAPA2 RANBP17 RAPGEF6 RBBP7 RBFOX3 RBL1 RBM20 RBM27 RBM39 RBM4 RBMS3 RDX REEP1 REPS1 REPS2 RFFL RFLNA RFX3 RFX4 RGS22 RGS3 RGS7 RIF1 RIMS1 RIPOR2 RNF19A RORB RPL13A RPL3 RPL36A RPLP0 RPS16 RPS21 RRM1 RRM2 RUNX1T1 RYR1 SALL3 SAMTOR SATL1 SCLT1 SCMH1 SCML2 SCN8A SELENOO SELENOW SEMA5B SEMA6A SEPTIN10 SEPTIN7 SEPTIN9 SEZ6L SFMBT1 SGCE SGK3 SHLD2 SIMC1 SLC16A2 SLC1A2 SLC22A15 SLC24A3 SLC25A36 SLC36A4 SLC60A2 SLC6A1 SLC6A11 SLC9A7 SMAD4 SMC3 SMC4 SMCHD1 SNTB1 SORCS2 SORL1 SOX5 SPATA13 SPECC1L SRRM4 SRSF1 SSBP2 ST6GALNAC5 STAC STAG2 STAG3 STRADA STS STX16 STXBP5L SYNE2 SYNPR TAFA5 TASOR TASOR2 TBC1D1 TBC1D15 TBL1X TEAD1 TENT2 TENT4A TENT5A THOC2 TIA1 TLE1 TLN2 TMEFF1 TMEM117 TMEM131L TMEM135 TMEM178A TMEM91 TMLHE TMTC2 TOGARAM1 TRMT9B TRPM3 TRRAP TSPAN12 TSPAN14 TSPAN7 TUBGCP3 TUT4 TUT7 UBE2V1 UBE2W UHRF1 UPF3B USP25 USP9X VPS35L VRK2 WWC3 WWOX ZBTB16 ZBTB20 ZC3H12C ZC4H2 ZFP91 ZHX1 ZHX3 ZMAT1 ZNF423 ZNF506 ZNF536 ZNF551 ZNF605 ZNF654 ZNF700 ZNF713 ZNF730 ZNF875
